Source: Rummagene, which extracts columns of genes from supplementary tables. Genes are given as human symbols even where the study used another organism, and not in the table's order.

Genes (30): ATAT1, B3GNT3, CARM1, FUT8, HDAC1, HDAC6, JMJD6, KAT2B, KDM1A, KDM2A, NAT10, OGT, PADI2, PADI4, PLAAT4, POC1B-GALNT4, PRKN, PRMT1, PRMT5, PRMT7, RNF144A, RNF31, RPN2, SENP1, SENP2, SENP5, SIRT2, SIRT3, SMYD2, ZDHHC3
Column: 13578_2022_756_MOESM1_ESM.docx-0-Enzymes
Caption: the corresponding biological functions. The writers, readers, and erasers are consisting of various enzymes [6–**1**]  Additional file 1: Table S1. Potential mechanisms of PTM-associated enzymes involved in breast cancer oncogenesis and progression. Table S2. Inhibitors targeting PTM-associated enzymes to regulate breast cancer progression. Table S3. The PTM-associated clinical trials without published articles in breast cancer patients. Fig. S1. Different glycosylation modification in breast cancer. Fig. S2. The mechanisms underlying protein ubiquitination. Fig. S3. The distribution of protein PTM-associated clinical trials worldwide

Paper: PMC8881842
